Source: Rummagene, which extracts columns of genes from supplementary tables. Genes are given as human symbols even where the study used another organism, and not in the table's order.

Genes (16): CCL11 CCL2 CCL3 CCL4 CSF2 CXCL10 CXCL8 IL10 IL13 IL15 IL2 IL4 IL5 IL6 IL7 VEGFA
Column: v1.xml-Table_1-Unnamed_0; v1.xml-Table_2-Unnamed_0

Paper: PMC10715563
